Source: Rummagene, which extracts columns of genes from supplementary tables. Genes are given as human symbols even where the study used another organism, and not in the table's order.

Genes (49): PCBP1, LDHB, KRT15, ALB, KRT8, HADH, DSP, KRT75, SLC25A4, MYH4, SOD2, ANXA2, PYGM, BLVRB, CKM, CKMT2, ACTC1, ACTA1, KRT14, PKM, KRT5, ANK2, CABLES1, GAPDH, TMEM38A, MYL11, KRT18, KRT2, CA3, KRT84, PKP1, MYH7, MYH13, ACTN2, PCBP2, GFAP, KRT3, TPI1, ATP2A2, ATP2A1, KRT1, YWHAG, AK1, VDAC1, KRT10, METTL3, MB, CS, ENO2
Column: ijms-19-00587.nxml--Name
Caption: with the peptide masses resulted in positive identification for 67 differential SBA associated proteins (**Table 1**)  Identification of SBA receptors by Q–E analysisKRT1KRT14KRT10KRT5KRT75KRT84LOC100737483MYH13KRT2AKRT3PYGMLOC100302368KRT8CKMALBJupACTA1KRT15l-lactate dehydrogenaseMyosin-4LOC100519531SLC25A4GFAPHUMMLC2BCSACTC1MYH4DSPLOC407246LOC100515788ATP2A2PCBP1LDHBGAPDHMBUncharacterized proteinPKMAK1BLVRBTMEM38Atnnt3MYH7YWHAGTPI1SOD2MLC2VENO2LOC100621642ANXA2KRT18PCBP2Beta-actinPKP1ACTN2Glyceraldehyde-3-phosphate dehydrogenaseHADHPFMKANK2CA3ATP2A1METTL3CABLES1CKMT2VDAC1

Paper: PMC5855809
